Paper: PMC11868168
Source: Rummagene, which extracts columns of genes from supplementary tables. Genes are given as human symbols even where the study used another organism, and not in the table's order.

Column: fimmu-16-1517495.nxml-Table_1-Molecular_targets
Genes (9): FGFRL1, SFRP1, FOXP4, FSCN1, SIRT1, HEYL, ZEB1, CDCA4, CHL1
